Paper: PMC6502969
Gene lists read by software from the paper's tables and supplementary files (Rummagene). Names were converted to human gene symbols, whatever the organism studied; row order is not kept.

Column: Table_3.XLSX-list_1-Supplementary_Table_S3_Differentially_expressed_genes_in_steatotic_vs_non-steatotic_liver_grafts
Caption: differentially expressed genes are shown in Table 2, the complete set is provided in **Supplementary Table S3**  Click here for additional data file
Genes (429): A2M ABCA6 ABCB11 ABCC2 ABCE1 ABCG1 ABCG2 ABTB2 ACADSB ACBD5 ACO1 ACOT13 ACOX2 ACTR3B ACVR1C ACY3 ADAMTSL3 ADI1 ADNP AGMO AGTRAP AIMP1 AKAP13 AKNA AKT1 ALDH1A1 ALDH6A1 ANO10 ANO8 ANTXR2 ANXA10 AOX1 AP1G1 APC APLP2 APOA4 APOF AQP11 AQP8 ARFGEF2 ARHGAP35 ARID4A ARL3 ARL6IP1 ARPC1A ASB6 ASS1 ATAD2 ATP1A1 ATP1B1 ATRIP ATRN ATXN10 BBS5 BEST1 BHLHA9 BICDL1 BLVRB BNIP3 BOK BTNL9 C1orf185 C2 C2orf81 C6orf120 C9 CALHM3 CAMK2D CAPG CBS CD82 CDAN1 CDC14C CDH2 CENPV CEP15 CERS6 CFAP107 CFAP184 CGN CGNL1 CLCN3 CLDN23 CLIC4 CMC4 CMTM8 COL5A3 COPS3 CPB2 CPN1 CRPPA CSAD CT45A10 CTDSP2 CTDSPL CTH CTNNA1 CXADR CYP1A1 CYP27A1 CYP7B1 DAZL DCAF17 DDX19B DEFA1B DEFA3 DEFB134 DEPDC7 DEPTOR DHX38 DKC1 DMRT1 DNAJC12 DNALI1 DND1 DNPH1 DOP1B DPY30 DSC2 DSP DUOX1 EBPL ECE1 EIF3A EIF3I ELP2 ENOSF1 ENPP1 EP300 ERBIN ERGIC1 ERLIN1 EVI5L EXOSC2 F5 FAM149A FAM156B FAM177A1 FAM20C FAM229A FAM90A9 FBP2 FBXL4 FBXO25 FETUB FGA FGF12 FNIP2 FOSB FPR1 FRA10AC1 GAA GALNT18 GALR1 GAMT GC GID8 GLIPR2 GLYCTK GNAQ GNE GNPNAT1 GPHRB GPR137B GPR88 GPRASP3 GREM2 GRPEL1 GTF2A1L GTPBP1 GULP1 HABP2 HERC3 HSD17B11 IFNAR1 IGF1 IGF2R IGFBP2 IL17RB IL18RAP INSR IQGAP2 ISM1 ITIH4 ITPR2 KAT2B KCND3 KCNK1 KCNS3 KHDRBS1 KIAA0040 KIF26B KIFC3 KLKB1 KRABD3 KRT81 KRTAP21-3 KRTAP4-7 KRTAP7-1 LAPTM4A LARP4 LAS1L LATS2 LBR LENG8 LGALS3 LILRA2 LILRB2 LIPF LPIN2 LRCH3 LRRC8B LRRN2 LSM2 LY75-CD302 MACO1 MACROH2A2 MAGIX MAMDC4 MAN2A1 MAOB MAPK13 MAPK8IP3 MAPKAPK5 MAS1 MAT1A MAT2B MBL2 MCMDC2 ME1 MECP2 MED14 MESD MET MGST2 MIB1 MIER3 MISO1 MMUT MTHFD1 MYF6 MYOCD NAAA NDRG2 NDUFA1 NEDD4 NEDD4L NF1 NFATC3 NGB NIPAL1 NMT2 NNT NOP14 NOS1 NPRL3 NR1D2 NT5E NTF3 NUBPL NXNL2 OCM2 OR13C3 OR52K1 OR6C76 OR6Y1 ORM1 OTC P4HA1 PAICS PARD3 PATJ PCID2 PCK2 PCMTD2 PCOLCE2 PDE11A PDIA5 PDLIM5 PEG10 PER2 PER3 PFDN2 PGLYRP2 PHACTR4 PHLPP1 PIK3R4 PINX1 PKD2L1 PLEKHA4 PLIN1 PLPP4 PLXNB2 PMP22 PON3 POU2F1 PPARA PPARGC1A PPDPF PPM1D PPP1R2B PPP4R3B PRAP1 PROZ PRRG4 PSAT1 PSD3 PSMB1 PSMD13 PTK2 PTK6 PTPRO QSER1 RAB11A RAB13 RAB27A RABEP1 RAC1 RAD54L2 RALGPS2 RAP1A RAPGEF2 RESF1 RFX6 RIMKLB RIT2 RNF128 RNF13 RNF157 ROGDI RPL36AL RPTN RSBN1 RSRP1 SBNO1 SCCPDH SCN11A SCUBE1 SDC2 SEC14L2 SECISBP2L SERBP1 SERINC1 SERINC3 SERPINA6 SERPINA7 SERPINC1 SERPINE1 SESN3 SGMS1 SH3D19 SHBG SIPA1L1 SIRT1 SLC16A1 SLC25A13 SLC27A5 SLC2A12 SLC38A3 SLC43A1 SLC46A2 SLC4A10 SLC50A1 SLC7A2 SLK SLU7 SMAD4 SMARCA1 SMIM19 SMPD1 SPRR1B SPRR2A SPTA1 SSB ST7 STK25 STX18 STYX SULT1A2 SULT1C3 SUPT5H SYCE1 SYDE1 SYF2 TBC1D14 TBC1D3C TBCEL TCERG1 TCF25 TCL1B TFAP2E TFDP2 TLN2 TMBIM4 TMEM131L TMEM144 TMEM14A TMEM154 TMEM200A TMEM74B TMF1 TMPRSS9 TMT1B TNFRSF4 TNFRSF8 TNK2 TRANK1 TRAPPC3L TRIM23 TSPAN3 TXNDC12 UAP1 UBR2 UBXN8 UROC1 VPS4B WBP1L WNT3 ZBTB32 ZDHHC9 ZFHX3 ZFP1 ZFTRAF1 ZNF14 ZNF507 ZNF518A ZNF586 ZNF85 ZRANB1

Column: fendo-10-00270.nxml--Symbol
Caption: compared to controls out of 53,617. The top differentially expressed genes are shown in **Table 2**  Top differentially expressed transcriptsP4HA1CYP1A1IGF1SHBGSLC2A12ENST00000560967IGFBP2PROZAPOA4ME1SERPINE1PLIN1SCUBE1MAMDC4DOPEY2LOC101928635
Genes (14): APOA4 CYP1A1 DOP1B IGF1 IGFBP2 MAMDC4 ME1 P4HA1 PLIN1 PROZ SCUBE1 SERPINE1 SHBG SLC2A12
